Source: Rummagene, which extracts columns of genes from supplementary tables. Genes are given as human symbols even where the study used another organism, and not in the table's order.

Genes (401): ABL1 ACTN2 AFF4 AGO2 AKAP8 ALK ANKRD52 ANXA11 APC APOE APP AR ARID1A ASXL1 ATR ATXN2 AXIN1 AZI2 BASP1 BEX3 BIRC5 BLNK BMI1 BPTF BRAF BRD3 BRD4 C9orf72 CAPRIN1 CBX1 CBX2 CBX3 CBX5 CBX7 CCDC6 CCNT1 CD2AP CDCA8 CDT1 CELF1 CEP152 CEP63 CGAS CHAF1A CIDEC CIRBP CKAP5 CLIP1 CPEB2 CPEB3 CPEB4 CPSF6 CREBBP CRTC2 CRYGD CSNK2A1 CSTF2 CSTF2T CTNNB1 CUL3 DACT1 DAXX DAZAP1 DCP1A DDIT3 DDX21 DDX3X DDX4 DDX5 DDX6 DEUP1 DHX9 DLG4 DLGAP2 DNAJA1 DNAJB1 DVL2 DYRK3 EFHD2 EGFR EIF3B EIF4G1 EIF4G2 ELAVL1 ELN ELOB EML4 EP300 EPS15 ERBB2 ERBB4 ERC1 ESR1 EWSR1 EZH2 FBL FCHO1 FCHO2 FGFR1 FGFR2 FKBP15 FLG FLT1 FMR1 FTL FUS FXR1 FYN G3BP1 G3BP2 GATA3 GCC1 GCC2 GIT1 GKAP1 GLE1 GLIPR2 GNL2 GOLGA1 GOLGA2 GOLGA3 GOLGA4 GPSM1 GRB2 GSAP H1-0 H1-2 H1-3 H1-5 H2AC11 H3C1 HDAC6 HEXIM1 HNRNPA0 HNRNPA1 HNRNPA1L2 HNRNPA2B1 HNRNPA3 HNRNPAB HNRNPDL HNRNPF HNRNPH1 HNRNPH2 HOMER3 HOXA13 HOXA9 HOXD13 HSF1 HSP90AB1 HSPA1A HSPA1L HSPA5 HSPA6 HSPA8 HSPB1 HSPB2 HSPB3 HSPB8 HTT IGF2BP1 IKBKB INAVA INCENP IRF3 JPH2 KDM1A KDM5A KDM6A KDM7A KDR KEAP1 KMT2D KRAS LARP7 LAT LATS1 LCP2 LEMD2 LGALS3 LIMD1 LMNA LNP1 LTN1 MAP1LC3B MAP3K15 MAPRE1 MAPT MATR3 MAVS MBP MCM7 MDC1 MECP2 MED1 MED12 MED13 MED15 MED16 MED19 MED4 METTL14 METTL3 MICALL2 MLLT1 MOAP1 MORC3 MTERF1 MX1 MYC MYO7A MYO7B MYOZ1 NBR1 NCK1 NCOA3 NELFA NELFCD NELFE NF2 NFE2L2 NONO NOTCH2NLC NPHS1 NPM1 NR2C2 NR3C1 NR4A1 NR4A2 NR4A3 NSD1 NSD2 NUCLEOLIN NUFIP2 NUP133 NUP153 NUP62 NUP98 P4HB PABPC1 PAK2 PCM1 PCNT PFAS PGR PHC1 PHF3 PHLDB2 PIAS2 PLCG1 PLK4 PLRG1 PMEL PML POLR1B POLR1D POLR2A POLRMT POT1 POU5F1 PPARGC1A PPFIA1 PPFIA2 PRC1 PRKAR1A PRNP PRRX1 PSMA3 PSMB2 PSMB4 PSMD14 PSMD4 PSPC1 PTBP1 PTBP2 PTPN11 PTPN23 PTPN6 PUM1 PUM2 RAB11A RAB8A RACK1 RAD23B RAD9A RAF1 RAPSN RB1CC1 RBFOX1 RBM14 RBM20 RBM3 RBMX RBX1 RELA RET RIPK1 RIPK3 RNF2 RPL23A RPL5 RUNX2 SAFB SAMD4A SARM1 SASS6 SCAF4 SERBP1 SETD2 SF3B1 SFPQ SGO1 SH3KBP1 SHANK3 SIM1 SMAD3 SMARCA4 SMARCA5 SMN1 SNCA SNRNP70 SOS1 SOX2 SP1 SPOP SQSTM1 SRC SRRM1 SRRM2 SRSF1 SRSF2 STAT3 STIL STING1 STUB1 SUMO3 SUPT6H SURF6 SUV39H1 SYN1 SYN2 SYNGAP1 TACC3 TAF15 TARDBP TBK1 TBKBP1 TBP TBPL1 TEAD1 TEAD4 TEFM TERF1 TERF2 TEX264 TFAM TFB2M TFEB TIA1 TIAL1 TINF2 TIPARP TJP1 TJP2 TJP3 TNIP2 TNRC6B TOPBP1 TP53 TP53BP1 TPP1 TRA2B TREX1 TRIM28 TRIP11 U2AF2 UBAP2L UBE2I UBE3A UBQLN1 UBQLN2 UBQLN4 USH1C USH1G USP10 UTY VCP WAS WASL WIPI2 WTAP WWTR1 YAP1 YBX1 YTHDC1 YTHDF1 YTHDF2 YTHDF3 ZFAND1 ZFP36L1 ZMYND8 ZNF207
Column: 12672_2025_2804_MOESM3_ESM.xlsx-PS-Supplementary_Table_3_Totally_403_liquid-liquid_phase_separation-associated_genes_were_obtained_from_the_PhaSepDB_database

Genes (61): APOE BIRC5 BPTF CAPRIN1 CBX3 CCDC6 CD2AP CELF1 CEP152 CIDEC CRTC2 CSNK2A1 CTNNB1 DACT1 EML4 ERBB2 EZH2 FXR1 G3BP1 GCC2 GLE1 HNRNPA3 HNRNPH1 HOXA13 HSF1 HSP90AB1 HSPB1 HSPB2 HSPB8 IRF3 KDR LCP2 MAPRE1 MED1 MED12 NONO NR2C2 NR4A1 NR4A3 PAK2 POT1 PPFIA1 PRRX1 PTPN6 RBM14 SF3B1 SHANK3 SOX2 SP1 SRSF1 TAF15 TEAD4 TFAM TP53 TPP1 TRIM28 UBAP2L UBE3A USH1C USP10 ZMYND8
Column: 12672_2025_2804_MOESM4_ESM.xlsx-intersect-Supplementary_Table_4_Venn_diagram_identified_62_liquid-liquid_phase_separation-associated_genes_in_gastric_cancer

Paper: PMC12125421
